Paper: PMC12619745
Gene lists read by software from the paper's tables and supplementary files (Rummagene). Names were converted to human gene symbols, whatever the organism studied; row order is not kept.

Column: 277_2025_6554_MOESM4_ESM.xlsx-PSEL_NonSilent_CountMatrix-Table_S2_Targeted_gene_sequencing_-_mutational_calls
Genes (127): ARHGEF1 ARID1A ARID1B ATM ATP6AP1 ATP6AP2 ATP6V0A1 ATP6V0C ATP6V0D1 ATP6V1A ATP6V1B2 ATP6V1F B2M BACH2 BCL10 BCL2 BCL2A1 BCL2L1 BCL2L2 BCL6 BCL7A BIRC3 BLNK BRAF BTG1 BTG2 BTK CARD11 CCND3 CD22 CD40 CD58 CD74 CD79A CD79B CDKN2A CDKN2B CIITA CREBBP CTSS CXCR4 DTX1 EBF1 EEF1A1 EGR1 EGR2 EP300 EPHA7 ETS1 EZH2 FAS FOXO1 GNA13 GNAI2 H1-2 H1-3 H1-4 H1-5 H2AC17 H2AC20 H2AC6 H2BC12 H2BC17 H2BC21 H2BC3 H3C8 HVCN1 ID3 IDH2 IKZF1 IKZF2 IKZF3 IL4R IRF4 IRF8 IRX1 ITPKB KLHL6 KMT2C KMT2D LRRN3 MAP2K1 MAPK1 MCL1 MDM2 MEF2B MYC MYD88 P2RY8 PAX5 PIK3CD PIK3R1 PIM1 PLCG2 POU2AF1 POU2F2 PRKCB PTEN PTPN6 RB1 REL RHOA RHOH RRAGC RRAS S1PR1 S1PR2 SGK1 SIN3A SMARCA4 SMARCB1 SOCS1 STAT3 STAT6 SYK TBL1XR1 TCF3 TMSB4X TNFAIP3 TNFRSF14 TP53 TRAF2 TRAF3 TRAF6 VMA21 XBP1 ZNF608

Column: 277_2025_6554_MOESM4_ESM.xlsx-PSEL_mutation_calls-Hugo_Symbol
Genes (90): ARHGEF1 ARID1A ARID1B ATM ATP6AP1 ATP6AP2 ATP6V0A1 ATP6V1A ATP6V1B2 B2M BCL2 BCL2A1 BCL6 BCL7A BIRC3 BLNK BRAF BTG1 BTG2 BTK CARD11 CCND3 CD22 CD74 CD79A CD79B CDKN2A CIITA CREBBP CTSS CXCR4 DTX1 EBF1 EEF1A1 EGR1 EP300 EPHA7 ETS1 EZH2 FAS FOXO1 GNAI2 H1-2 H1-3 H1-5 H2AC6 H2BC12 H2BC21 H2BC3 HVCN1 ID3 IDH2 IKZF1 IKZF2 IKZF3 IRF4 IRF8 ITPKB KLHL6 KMT2D LRRN3 MAP2K1 MCL1 MDM2 MYC MYD88 PAX5 PIK3CD PIK3R1 PIM1 PLCG2 POU2AF1 PRKCB RB1 REL RRAGC RRAS S1PR2 SGK1 SIN3A SMARCA4 SMARCB1 STAT3 SYK TBL1XR1 TCF3 TNFRSF14 TP53 XBP1 ZNF608

Column: 277_2025_6554_MOESM5_ESM.xlsx-log2R_PSEL_v_cFL_LS_all_genes-Table_S3_Log2_fold_change_of_analyzed_genes_IO360_PSEL_cohort_vs_cFL-LS_cohort
Genes (761): A2M ABCF1 ACVR1C ADAM12 ADGRE1 ADM ADORA2A AKT1 ALDOA ALDOC ANGPT1 ANGPT2 ANGPTL4 ANLN APC APH1B API5 APLNR APOE APOL6 AQP9 AREG ARG1 ARG2 ARID1A ARNT2 ATF3 ATM AXIN1 AXL B2M BAD BAMBI BATF3 BAX BBC3 BBS1 BCAT1 BCL2 BCL2L1 BCL6B BID BIRC3 BIRC5 BLK BLM BMP2 BNIP3 BNIP3L BRCA1 BRCA2 BRD3 BRD4 BRIP1 BTLA C1QA C1QB C2 C5 C5AR1 C7 CASP1 CASP3 CASP8 CASP9 CBLC CCL13 CCL14 CCL18 CCL19 CCL2 CCL20 CCL21 CCL22 CCL4 CCL5 CCL7 CCL8 CCNA1 CCNB1 CCND1 CCND2 CCND3 CCNE1 CCNO CCR2 CCR4 CCR5 CD14 CD163 CD19 CD1C CD2 CD209 CD244 CD247 CD27 CD274 CD276 CD28 CD300A CD36 CD38 CD3D CD3E CD3G CD4 CD40 CD40LG CD44 CD47 CD48 CD5 CD58 CD6 CD68 CD69 CD7 CD70 CD74 CD79A CD79B CD80 CD84 CD86 CD8A CD8B CD96 CDC20 CDC25C CDH1 CDH11 CDH2 CDH5 CDK2 CDK6 CDKN1A CDKN1C CDKN2A CDKN2B CEACAM3 CEBPB CENPF CEP55 CES3 CGAS CHUK CLEC14A CLEC4E CLEC5A CLEC7A CLECL1 CMKLR1 CNTFR COL11A1 COL11A2 COL17A1 COL4A5 COL5A1 COL6A3 COMP COXFA4L2 CPA3 CRABP2 CSF1 CSF1R CSF2 CSF2RB CSF3 CSF3R CST2 CTAG1B CTLA4 CTNNB1 CTSS CTSW CX3CL1 CX3CR1 CXCL1 CXCL10 CXCL11 CXCL12 CXCL13 CXCL14 CXCL16 CXCL2 CXCL3 CXCL5 CXCL6 CXCL8 CXCL9 CXCR2 CXCR3 CXCR4 CXCR6 CYBB DAB2 DDB2 DEFB134 DEPTOR DIPK2B DKK1 DLL1 DLL4 DNAJC14 DNMT1 DPP4 DTX3L DTX4 DUSP1 DUSP2 DUSP5 E2F3 EDN1 EGF EGFR EGR1 EIF2AK2 EIF2B4 EIF4EBP1 EIF5AL1 ELOB ENO1 ENTPD1 EOMES EPCAM EPM2AIP1 ERBB2 ERCC3 ERO1A ESR1 EXO1 EZH2 F2RL1 FADD FAM124B FANCA FAP FAS FASLG FBP1 FCAR FCGR1A FCGR2A FCGR2B FCGRT FCN1 FCRL2 FGF13 FGF18 FGF9 FGFR1 FLNB FLT1 FOSL1 FOXP3 FPR1 FPR3 FSTL3 FUT4 FYN FZD8 FZD9 G6PD GAS1 GBP1 GBP2 GBP4 GHR GIMAP4 GIMAP6 GLI1 GLS GLUD1 GLUL GMIP GNG4 GNLY GOT1 GOT2 GPC4 GPR160 GPSM3 GUSB GZMA GZMB GZMH GZMK GZMM H2AX HAVCR2 HCK HDAC11 HDAC3 HDAC4 HDAC5 HDC HELLS HERC6 HES1 HEY1 HIF1A HK1 HK2 HLA-A HLA-B HLA-C HLA-DMA HLA-DMB HLA-DOA HLA-DOB HLA-DPA1 HLA-DPB1 HLA-DQA1 HLA-DQA2 HLA-DQB1 HLA-DRA HLA-DRB1 HLA-DRB5 HLA-E HLA-F HMGA1 HMGB1 HNF1A HRAS HSD11B1 ICAM1 ICAM2 ICAM3 ICAM5 ICOS ICOSLG ID4 IDO1 IER3 IFI16 IFI27 IFI35 IFI6 IFIH1 IFIT1 IFIT2 IFIT3 IFITM1 IFITM2 IFNA1 IFNAR1 IFNG IFNGR1 IFNGR2 IFT70A IGF2R IHH IKBKB IKBKG IL10 IL10RA IL11 IL11RA IL12RB2 IL15 IL16 IL17A IL18 IL18R1 IL1A IL1B IL1R2 IL1RN IL2 IL21R IL22RA1 IL24 IL2RA IL2RB IL2RG IL32 IL33 IL34 IL4 IL6 IL6R IL7R INHBA IRF1 IRF2 IRF3 IRF4 IRF5 IRF7 IRF8 IRF9 ISG15 ITGA1 ITGA2 ITGA4 ITGA6 ITGAE ITGAL ITGAM ITGAV ITGAX ITGB2 ITGB3 ITGB8 ITPK1 JAG1 JAG2 JAK1 JAK2 JAK3 KAT2B KDR KIF2C KIR2DL3 KIR3DL1 KIR3DL2 KIT KLRB1 KLRD1 KLRK1 KRAS LAG3 LAIR1 LAMA1 LAMB3 LAMC2 LCK LDHA LDHB LGALS9 LIF LILRA1 LILRA3 LILRA5 LILRB2 LILRB4 LOXL2 LRRC32 LTB LTBP1 LY9 LY96 LYZ MAGEA1 MAGEA12 MAGEA4 MAGEB2 MAGEC1 MAGEC2 MAML2 MAP3K12 MAP3K5 MAP3K7 MAP3K8 MAPK10 MARCO MELK MET MFGE8 MFNG MGMT MICA MICB MKI67 MLANA MLH1 MMP1 MMP7 MMP9 MMRN2 MRC1 MRE11 MRPL19 MS4A1 MS4A2 MS4A4A MS4A6A MSH2 MSH6 MTOR MX1 MXI1 MYC MYCT1 MYD88 NBN NCAM1 NCR1 NECTIN1 NECTIN2 NEIL1 NF1 NFAM1 NFATC2 NFIL3 NFKB1 NFKB2 NFKBIA NFKBIE NGFR NID2 NKG7 NLRC5 NLRP3 NOD2 NOS2 NOTCH1 NOTCH2 NRAS NRDE2 NT5E OAS1 OAS2 OAS3 OASL OAZ1 OLFML2B OLR1 OTOA P2RY13 P4HA1 P4HA2 PALMD PARP12 PARP4 PARP9 PC PCK2 PDCD1 PDCD1LG2 PDGFA PDGFB PDGFRB PDK1 PDZK1IP1 PECAM1 PF4 PFKFB3 PFKM PGPEP1 PIAS4 PIK3CA PIK3CD PIK3CG PIK3R1 PIK3R2 PIK3R5 PKM PLA1A PLA2G2A PLOD2 PMS2 PNOC POLD1 POLR2A PPARG PPARGC1B PRF1 PRKAA2 PRKACB PRKCA PRKX PRLR PROM1 PRR5 PSMB10 PSMB5 PSMB8 PSMB9 PSMC4 PTCD2 PTEN PTGER4 PTGS2 PTPN11 PTPRC PUM1 PVR PVRIG RAD50 RAD51 RAD51C RASAL1 RASGRF1 RB1 RBL2 RELA RELB RELN REN RICTOR RIPK1 RIPK2 RIPK3 RNLS ROBO4 ROCK1 ROR2 RORC RPL23 RPL7A RPS6KB1 RPTOR RRM2 RSAD2 RUNX3 S100A12 S100A8 S100A9 SAMD9 SAMSN1 SBNO2 SDHA SELE SELL SELP SERPINA1 SERPINB5 SERPINH1 SF3A1 SFRP1 SFRP4 SFXN1 SGK1 SH2D1A SHC2 SIGLEC1 SIGLEC5 SIGLEC8 SIRPA SIRPB2 SLAMF7 SLC11A1 SLC16A1 SLC1A5 SLC2A1 SLC7A5 SMAD5 SMAP1 SNAI1 SNCA SOCS1 SOX10 SOX11 SOX2 SPIB SPP1 SPRY4 SREBF1 SRP54 STAT1 STAT2 STAT3 STAT4 STC1 STING1 STK11IP SYK TAF3 TAP1 TAP2 TAPBP TAPBPL TBC1D10B TBP TBX21 TBXAS1 TCF3 TCL1A TDO2 TFRC TGFB1 TGFB2 TGFB3 TGFBR1 TGFBR2 THBD THBS1 THY1 TICAM1 TIE1 TIGIT TLK2 TLR1 TLR2 TLR3 TLR4 TLR5 TLR7 TLR8 TLR9 TMEM140 TMUB2 TNF TNFAIP3 TNFAIP6 TNFRSF10B TNFRSF10C TNFRSF10D TNFRSF11A TNFRSF11B TNFRSF14 TNFRSF17 TNFRSF18 TNFRSF1A TNFRSF1B TNFRSF25 TNFRSF4 TNFRSF8 TNFRSF9 TNFSF10 TNFSF12 TNFSF13 TNFSF13B TNFSF18 TNFSF4 TNFSF8 TNFSF9 TNKS TP53 TPI1 TPM1 TRAF1 TRAT1 TREM1 TREM2 TRIM21 TSLP TWF1 TWIST1 TWIST2 TYMP TYMS UBA7 UBB UBE2C UBE2T ULBP2 VCAM1 VCAN VEGFA VEGFB VEGFC VHL VSIR VTCN1 WDR76 WNT10A WNT11 WNT2 WNT2B WNT3A WNT4 WNT5A WNT5B WNT7B ZAP70 ZC3H12A ZEB1 ZEB2

Column: 277_2025_6554_MOESM5_ESM.xlsx-log2R_PSEL_v_cFL_LS_all_genes-Unnamed_1
Genes (755): A2M ABCF1 ACVR1C ADAM12 ADGRE1 ADM ADORA2A AKT1 ALDOA ALDOC ANGPT1 ANGPT2 ANGPTL4 ANLN APC APH1B API5 APLNR APOE APOL6 AQP9 AREG ARG1 ARG2 ARID1A ARNT2 ATF3 ATM AXIN1 AXL B2M BAD BAMBI BATF3 BAX BBC3 BBS1 BCAT1 BCL2 BCL2L1 BCL6B BID BIRC3 BIRC5 BLK BLM BMP2 BNIP3 BNIP3L BRCA1 BRCA2 BRD3 BRD4 BRIP1 BTLA C1QA C1QB C2 C5 C5AR1 C7 CASP1 CASP3 CASP8 CASP9 CBLC CCL13 CCL14 CCL18 CCL19 CCL2 CCL20 CCL21 CCL22 CCL4 CCL5 CCL7 CCL8 CCNA1 CCNB1 CCND1 CCND2 CCND3 CCNE1 CCNO CCR2 CCR4 CCR5 CD14 CD163 CD19 CD1C CD2 CD209 CD244 CD247 CD27 CD274 CD276 CD28 CD300A CD36 CD38 CD3D CD3E CD3G CD4 CD40 CD40LG CD44 CD47 CD48 CD5 CD58 CD6 CD68 CD69 CD7 CD70 CD74 CD79A CD79B CD80 CD84 CD86 CD8A CD8B CD96 CDC20 CDC25C CDH1 CDH11 CDH2 CDH5 CDK2 CDK6 CDKN1A CDKN1C CDKN2A CDKN2B CEACAM3 CEBPB CENPF CEP55 CES3 CHUK CLEC14A CLEC4E CLEC5A CLEC7A CMKLR1 CNTFR COL11A1 COL11A2 COL17A1 COL4A5 COL5A1 COL6A3 COMP COXFA4L2 CPA3 CRABP2 CSF1 CSF1R CSF2 CSF2RB CSF3 CSF3R CST2 CTAG1B CTLA4 CTNNB1 CTSS CTSW CX3CL1 CX3CR1 CXCL1 CXCL10 CXCL11 CXCL12 CXCL13 CXCL14 CXCL16 CXCL2 CXCL3 CXCL5 CXCL6 CXCL8 CXCL9 CXCR2 CXCR3 CXCR4 CXCR6 CYBB DAB2 DDB2 DEFB134 DEPTOR DKK1 DLL1 DLL4 DNAJC14 DNMT1 DPP4 DTX3L DTX4 DUSP1 DUSP2 DUSP5 E2F3 EDN1 EGF EGFR EGR1 EIF2AK2 EIF2B4 EIF4EBP1 EIF5AL1 ELOB ENO1 ENTPD1 EOMES EPCAM EPM2AIP1 ERBB2 ERCC3 ERO1A ESR1 EXO1 EZH2 F2RL1 FADD FAM124B FANCA FAP FAS FASLG FBP1 FCAR FCGR1A FCGR2A FCGR2B FCGRT FCN1 FCRL2 FGF13 FGF18 FGF9 FGFR1 FLNB FLT1 FOSL1 FOXP3 FPR1 FPR3 FSTL3 FUT4 FYN FZD8 FZD9 G6PD GAS1 GBP1 GBP2 GBP4 GHR GIMAP4 GIMAP6 GLI1 GLS GLUD1 GLUL GMIP GNG4 GNLY GOT1 GOT2 GPC4 GPR160 GPSM3 GUSB GZMA GZMB GZMH GZMK GZMM HAVCR2 HCK HDAC11 HDAC3 HDAC4 HDAC5 HDC HELLS HERC6 HES1 HEY1 HIF1A HK1 HK2 HLA-A HLA-B HLA-C HLA-DMA HLA-DMB HLA-DOA HLA-DOB HLA-DPA1 HLA-DPB1 HLA-DQA1 HLA-DQA2 HLA-DQB1 HLA-DRA HLA-DRB1 HLA-DRB5 HLA-E HLA-F HMGA1 HMGB1 HNF1A HRAS HSD11B1 ICAM1 ICAM2 ICAM3 ICAM5 ICOS ICOSLG ID4 IDO1 IER3 IFI16 IFI27 IFI35 IFI6 IFIH1 IFIT1 IFIT2 IFIT3 IFITM1 IFITM2 IFNA1 IFNAR1 IFNG IFNGR1 IFNGR2 IFT70A IGF2R IHH IKBKB IKBKG IL10 IL10RA IL11 IL11RA IL12RB2 IL15 IL16 IL17A IL18 IL18R1 IL1A IL1B IL1R2 IL1RN IL2 IL21R IL22RA1 IL24 IL2RA IL2RB IL2RG IL32 IL33 IL34 IL4 IL6 IL6R IL7R INHBA IRF1 IRF2 IRF3 IRF4 IRF5 IRF7 IRF8 IRF9 ISG15 ITGA1 ITGA2 ITGA4 ITGA6 ITGAE ITGAL ITGAM ITGAV ITGAX ITGB2 ITGB3 ITGB8 ITPK1 JAG1 JAG2 JAK1 JAK2 JAK3 KAT2B KDR KIF2C KIR2DL3 KIR3DL1 KIR3DL2 KIT KLRB1 KLRD1 KLRK1 KRAS LAG3 LAIR1 LAMA1 LAMB3 LAMC2 LCK LDHA LDHB LGALS9 LIF LILRA1 LILRA5 LILRB2 LILRB4 LOXL2 LRRC32 LTB LTBP1 LY9 LY96 LYZ MAGEA1 MAGEA12 MAGEA4 MAGEB2 MAGEC1 MAGEC2 MAML2 MAP3K12 MAP3K5 MAP3K7 MAP3K8 MAPK10 MARCO MELK MET MFGE8 MFNG MGMT MICA MICB MKI67 MLANA MLH1 MMP1 MMP7 MMP9 MMRN2 MRC1 MRE11 MRPL19 MS4A1 MS4A2 MS4A4A MS4A6A MSH2 MSH6 MTOR MX1 MXI1 MYC MYCT1 MYD88 NBN NCAM1 NCR1 NECTIN1 NECTIN2 NEIL1 NF1 NFAM1 NFATC2 NFIL3 NFKB1 NFKB2 NFKBIA NFKBIE NGFR NID2 NKG7 NLRC5 NLRP3 NOD2 NOS2 NOTCH1 NOTCH2 NRAS NRDE2 NT5E OAS1 OAS2 OAS3 OASL OAZ1 OLFML2B OLR1 OTOA P2RY13 P4HA1 P4HA2 PALMD PARP12 PARP4 PARP9 PC PCK2 PDCD1 PDCD1LG2 PDGFA PDGFB PDGFRB PDK1 PDZK1IP1 PECAM1 PF4 PFKFB3 PFKM PGPEP1 PIAS4 PIK3CA PIK3CD PIK3CG PIK3R1 PIK3R2 PIK3R5 PKM PLA1A PLA2G2A PLOD2 PMS2 PNOC POLD1 POLR2A PPARG PPARGC1B PRF1 PRKAA2 PRKACB PRKCA PRKX PRLR PROM1 PRR5 PSMB10 PSMB5 PSMB8 PSMB9 PSMC4 PTCD2 PTEN PTGER4 PTGS2 PTPN11 PTPRC PUM1 PVR PVRIG RAD50 RAD51 RAD51C RASAL1 RASGRF1 RB1 RBL2 RELA RELB RELN REN RICTOR RIPK1 RIPK2 RIPK3 RNLS ROBO4 ROCK1 ROR2 RORC RPL23 RPL7A RPS6KB1 RPTOR RRM2 RSAD2 RUNX3 S100A12 S100A8 S100A9 SAMD9 SAMSN1 SBNO2 SDHA SELE SELL SELP SERPINA1 SERPINB5 SERPINH1 SF3A1 SFRP1 SFRP4 SFXN1 SGK1 SH2D1A SHC2 SIGLEC1 SIGLEC5 SIGLEC8 SIRPA SIRPB2 SLAMF7 SLC11A1 SLC16A1 SLC1A5 SLC2A1 SLC7A5 SMAD5 SMAP1 SNAI1 SNCA SOCS1 SOX10 SOX11 SOX2 SPIB SPP1 SPRY4 SREBF1 SRP54 STAT1 STAT2 STAT3 STAT4 STC1 STK11IP SYK TAF3 TAP1 TAP2 TAPBP TAPBPL TBC1D10B TBP TBX21 TBXAS1 TCF3 TCL1A TDO2 TFRC TGFB1 TGFB2 TGFB3 TGFBR1 TGFBR2 THBD THBS1 THY1 TICAM1 TIE1 TIGIT TLK2 TLR1 TLR2 TLR3 TLR4 TLR5 TLR7 TLR8 TLR9 TMEM140 TMUB2 TNF TNFAIP3 TNFAIP6 TNFRSF10B TNFRSF10C TNFRSF10D TNFRSF11A TNFRSF11B TNFRSF14 TNFRSF17 TNFRSF18 TNFRSF1A TNFRSF1B TNFRSF25 TNFRSF4 TNFRSF8 TNFRSF9 TNFSF10 TNFSF12 TNFSF13 TNFSF13B TNFSF18 TNFSF4 TNFSF8 TNFSF9 TNKS TP53 TPI1 TPM1 TRAF1 TRAT1 TREM1 TREM2 TRIM21 TSLP TWF1 TWIST1 TWIST2 TYMP TYMS UBA7 UBB UBE2C UBE2T ULBP2 VCAM1 VCAN VEGFA VEGFB VEGFC VHL VSIR VTCN1 WDR76 WNT10A WNT11 WNT2 WNT2B WNT3A WNT4 WNT5A WNT5B WNT7B ZAP70 ZC3H12A ZEB1 ZEB2

Column: 277_2025_6554_MOESM5_ESM.xlsx-log2R_PSEL_v_cFL_LS_top_genes-Table_S3_Log2_fold_change_of_20_top_differentially_expressed_genes_IO360_PSEL_cohort_vs_LSFL_cohort; 277_2025_6554_MOESM5_ESM.xlsx-log2R_PSEL_v_cFL_LS_top_genes-Unnamed_1
Genes (19): CCL21 CD163 CD3E COL11A1 COL6A3 COMP FANCA FAP IL1A MAPK10 MMP7 MX1 PNOC SFRP4 SPIB TLR9 UBE2T VCAN VHL
